Source: Rummagene, which extracts columns of genes from supplementary tables. Genes are given as human symbols even where the study used another organism, and not in the table's order.

Genes (7): F8, F9, ATP5PF, F7, F3, F5, F2
Column: AIAAMC-19-158.nxml--Unnamed_0
Caption: **7**  Evaluation Parameters for microemulsion based gelF1F2F3F4F5F6F7F8F9

Paper: PMC7475941
